Paper: PMC11745715
Gene lists read by software from the paper's tables and supplementary files (Rummagene). Names were converted to human gene symbols, whatever the organism studied; row order is not kept.

Column: js9-111-0210.nxml-Table_1-Geneb
Genes (6): SHISA6 PRRC2A SUGT1 LRP1B CADM2 PHF2
